Paper: PMC5315738
Source: Rummagene, which extracts columns of genes from supplementary tables. Genes are given as human symbols even where the study used another organism, and not in the table's order.

Column: 40262_2016_Article_440.nxml--Transporter_enzyme
Caption: unpublished data [26], including those that are most relevant for drug metabolism in humans (CYP**1**)  In vitro inhibition of drug metabolising enzymes and inhibition of efflux and uptake transport of test substrates by afatinib in vitro (Boehringer Ingelheim, unpublished data) [25, 26]Drug metabolising enzymes with major importance for drug metabolismCYP1A2CYP2B6CYP2C8CYP2C9CYP2C19CYP2D6CYP3A4UGT1A1UGT2B7ABC efflux transporters of clinical importance for hepatic and intestinal effluxP-gpBCRPSLC uptake transporters of clinical importance for hepatic uptake and renal uptake/eliminationOATP1B1OATP1B3OATP2B1OAT1OAT3OCT1OCT2OCT3
Genes (14): ABCG2 CYP1A2 CYP2B6 CYP2C19 CYP2C8 CYP2C9 CYP2D6 CYP3A4 SLC22A8 SLCO1B1 SLCO1B3 SLCO2B1 UGT1A1 UGT2B7
